Gene lists read by software from the paper's tables and supplementary files (Rummagene). Names were converted to human gene symbols, whatever the organism studied; row order is not kept.

Genes (308): ZDHHC8, HLA-A, ZFP3, EML2, GALNT5, LAMC1, ARSD, SLC25A28, CSGALNACT1, SH3PXD2A, RTN4RL1, PPP1R3C, ATP10D, FBXO32, IFIH1, TXNRD3, IDUA, TMEM154, ARFRP1, YPEL5, ZNF503, ATP10A, ESAM, GYPE, GUK1, GRIK2, PARP9, PPARG, GSTK1, FBXL2, PODNL1, EN1, HSF4, TEP1, B2M, NRIP1, ANKRD34A, FAT4, TMEM44, EDNRA, CFAP184, COL6A1, WNT5A, ANGPT1, SLC9B2, MAP1B, SLC27A1, BTN3A3, THBS1, FAM177A1, CYP26B1, CDKN1A, ITFG1, MTFR1L, PKD1, HSPA1A, FBXL8, SCN8A, FBLN2, SIL1, PLEKHH3, CAPN3, LPIN3, SGCD, ATG4A, HSPG2, LXN, CRIP2, CHIC2, KLHDC1, DACT3, ARSA, SLC9A3, FGFRL1, NLRC5, PCGF1, COL5A3, CRELD1, TOR4A, CD226, GPSM1, BCL10, TAPBP, MEDAG, BBOF1, LIN7B, EVA1B, PPP1R13L, NGFR, GGN, CROT, SPAG8, TPBG, SLC17A9, ATP7A, RAB4B, ANO4, TXNIP, GSTM2, COL12A1, EMILIN1, NUCB1, GREB1L, CRYAB, COXFA4L2, MNMIP1, MARVELD1, ZNF491, PYROXD2, GAD1, LZTR1, MAP1LC3A, PDLIM4, TSEN34, CBX4, MROH1, DPP7, PDK2, ADAM15, ITGA11, CIMAP1B, OAS2, TAPBPL, FNDC4, GADD45A, PTGER1, XG, THSD4, DIP2C, CPEB2, OS9, GDPD3, MTMR11, SH3RF3, DHRS1, PHEX, ADCY6, NOL3, LAMA4, IER5L, SYNPO2, RGS3, NHERF2, SAT1, CDH11, HLA-C, IL11RA, SLC12A4, LOXL4, DGKA, ST3GAL5, SATL1, PTS, GRINA, CFLAR, POPDC1, TMUB2, LPAR1, PPP2R5B, NACC2, COL5A1, IFI27L2, LTBR, DNAJC22, PSTPIP2, LBX2, SULF1, SMOX, LAMB2, RIPOR3, SCARF2, P2RX6, HHIPL1, MOB3C, GARIN1A, IMPDH1, PSMB8, IGFBP7, SLC25A20, ARSG, COX7A1, CLIC3, ZNF441, TUBG2, CCPG1, DST, NKX6-1, DPP4, HABP4, ID1, APOL1, ANKRD53, FAM174A, DBNL, HHIP, SLC67A1, PRAF2, CIART, SLC26A1, PIGZ, LEPROT, TTLL3, COL1A1, BACE2, MRAS, SNED1, CES4A, NTNG2, CBX6, B3GALNT1, BLOC1S3, ZNF862, MMP24OS, ACTA2, C1orf53, RUSF1, BTN3A1, ADARB1, GATA2, HSPB3, WNT16, SLAMF8, NPAS2, CSF1, PCOLCE2, TMEM175, AGFG2, LDLRAD2, DNAJB2, SGSH, NR4A2, GLRX, COL10A1, RHBDF1, SLC30A4, MAPRE3, PTGS2, PALMD, TMEM187, CD81, NICOL1, THBS3, CLMB, FRMPD4, FKBP9, RXRB, TRIM4, SRPK3, TMEM35B, PLXNB3, GSTM3, FLYWCH1, B4GALNT1, IL1B, ABCA2, RILPL1, VSIG2, NNMT, RNASEL, MEF2C, CBLN3, SIAE, HLA-B, BTN3A2, SQSTM1, SLCO2A1, IFI6, TMEM59, SLC5A2, UBE2J1, CUL7, FKBP10, CAPN12, HOXC11, CARD19, TAP1, CACNA1C, ARHGEF25, GBP4, OSMR, UBXN6, C22orf23, DLX2, NMNAT1, MAN2A2, TM4SF1, TMEM225B, MMP2, TMEM121, TCTN1, CYB5D2, CPQ, COL1A2, ZMIZ1, SBNO2, TSPO, SHB, KRT80, SIX1, WLS, LTBP3, NR1H2, LTK, RPS6KA2, PARP12, ZDHHC1, INF2, MEI1
Column: elife-71624-supp3.xlsx-Persistently_expressed-Gene

Genes (310): BLOC1S3, MEF2C, CLMB, HABP4, TMEM187, RIPOR3, HLA-C, COL5A3, SH3PXD2A, WNT16, FBLN2, EDNRA, CSF1, COX7A1, ANGPT1, FKBP9, B2M, GARIN1A, GSTM2, IL1B, THSD4, FBXO32, FBXL8, HHIP, RXRB, MEDAG, NRIP1, NPAS2, SPAG8, MAPRE3, ESAM, INF2, MTFR1L, SNED1, PTGS2, IDUA, DIP2C, DHRS1, PIGZ, ANKRD53, LPIN3, CYB5D2, PCOLCE2, BBOF1, SCN8A, CUL7, EML2, FRMPD4, P2RX6, RTN4RL1, PSMB8, CBLN3, KLHDC1, NKX6-1, ARSA, LAMC1, NNMT, TOR4A, ANO4, TMEM154, SCARF2, KRT80, RHBDF1, LXN, NR4A2, GBP4, HSPG2, SIL1, GSTK1, EN1, CPEB2, PPP1R3C, PHEX, LPAR1, POPDC1, MMP24OS, SQSTM1, RNASEL, ZDHHC1, IGFBP7, TSEN34, LTBR, TAP1, TTLL3, WNT5A, SLC5A2, PPP1R13L, DLX2, SAT1, UBXN6, BCL10, CLIC3, IER5L, YPEL5, BACE2, CFLAR, TMEM59, SLC9A3, COL5A1, ARSG, GADD45A, PRAF2, HOXC11, PDLIM4, GYPE, SRPK3, CRELD1, THBS1, ZNF441, TMEM175, GGN, ATP7A, NLRC5, DNAJC22, ATP10A, CPQ, ATG4A, SLC26A1, CAPN12, CFAP184, EVA1B, MAP1B, VSIG2, TCTN1, CIART, MROH1, SLC17A9, IFI27L2, GUK1, FBXL2, ADCY6, SLC30A4, HSF4, B3GALNT1, PCGF1, COL1A1, ID1, TAPBPL, IFI6, DACT3, CCDC188, FKBP10, OAS2, CHIC2, SGCD, CBX4, GAD1, ABCA2, GATA2, LDLRAD2, CACNA1C, MOB3C, ZNF862, SGSH, ATP10D, TRIM4, CDH11, FNDC4, EMILIN1, FAM177A1, ST3GAL5, CAPN3, SH3RF3, B4GALNT1, HSPB3, UBE2J1, COXFA4L2, WLS, BTN3A2, ZNF491, GDPD3, SULF1, FLYWCH1, CCPG1, NGFR, CDKN1A, RNF227, ADAM15, TAPBP, SLC25A20, GALNT5, MMP2, GLRX, SLC9B2, PSTPIP2, ZFP3, ZDHHC8, IMPDH1, RGS3, XG, NOL3, PARP12, PPARG, CRYAB, ANKRD34A, THBS3, TMUB2, PYROXD2, TEP1, DGKA, TUBG2, CD81, CROT, GPSM1, SLAMF8, CIMAP1B, MNMIP1, ARHGEF25, DPP4, FAM174A, LTBP3, SLCO2A1, AGFG2, TM4SF1, TMEM44, HSPA1A, CYP26B1, COL12A1, MAP1LC3A, ACTA2, COL10A1, ZMIZ1, TPBG, NUCB1, LAMB2, NICOL1, COL6A1, LEPROT, SBNO2, PTS, LZTR1, CBX6, GRIK2, SMOX, PDK2, CARD19, SLC27A1, NACC2, LTK, TMEM121, SLC12A4, PTGER1, SIX1, MRAS, HHIPL1, ARSD, SHB, ITFG1, TMEM225B, ADARB1, LBX2, DBNL, OS9, GREB1L, ITGA11, CES4A, MEI1, LOXL4, SYNPO2, BTN3A3, NR1H2, GRINA, PLEKHH3, MARVELD1, FGFRL1, RAB4B, SATL1, SLC25A28, GSTM3, PALMD, TSPO, APOL1, PARP9, PPP2R5B, IL11RA, PKD1, PLSCR3, CD226, C1orf53, ARFRP1, RUSF1, OSMR, PODNL1, LIN7B, TXNIP, LAMA4, C22orf23, CRIP2, PLXNB3, RILPL1, NHERF2, RPS6KA2, HLA-B, NTNG2, DST, BTN3A1, MAN2A2, MTMR11, IFIH1, SLC67A1, SIAE, NMNAT1, FAT4, TMEM35B, DPP7, CSGALNACT1, COL1A2, HLA-A, TXNRD3, DNAJB2
Column: elife-71624-supp3.xlsx-Persistently_expressed-ID

Paper: PMC9023058 (part 3 of 3)
